Source: Rummagene, which extracts columns of genes from supplementary tables. Genes are given as human symbols even where the study used another organism, and not in the table's order.

Genes (7): CLDN1, CLDN2, GAPDH, IL10, IL6, OCLN, TJP1
Column: fphys-14-1169375.nxml--Genes
Caption: of SYBP master-mix, 0.4 μL of each primer, and 7.2 μL of dd H2O. **Table 2**  Primer sequences of target genesOCLNCLDN1CLDN2ZO-1TNF-αIL-1βIL-6IL-10GAPDH

Paper: PMC10140557
